Source: Rummagene, which extracts columns of genes from supplementary tables. Genes are given as human symbols even where the study used another organism, and not in the table's order.

Genes (8): ORAI1, RYR1, RYR3, TRPA1, TRPC3, TRPM7, TRPV1, TRPV2
Column: ijms-23-10687.nxml--Ca
Caption: by overviewing a global outline of the Ca2+ channels linked to the CSC function (**Table 2**)  Roles of Ca2+ and Ca2+ channels in cancer stemnessT-type:CaV3.2ORAI1TRPA1TRPC3TRPV1TRPV2TRPM7RYR1RYR3IP3R

Paper: PMC9503744
